Paper: PMC7664124 (part 2 of 2)
Source: Rummagene, which extracts columns of genes from supplementary tables. Genes are given as human symbols even where the study used another organism, and not in the table's order.

Column: 159605_1_supp_570787_qdzgg7.xlsx-NAT_CD45-_OE-Gene_names
Caption: Supplemental Figure 3
Genes (471): A2M, AASS, ABHD14B, ABLIM1, ACLY, ACO1, ACOT2, ACSL4, ACSM3, ACTN4, ACTR1A, ACY1, ADAR, ADD1, ADD3, ADH5, AGRN, AHCY, AHSG, AKR1A1, AKR1C3, ALDH1A1, ALDH1L1, ALDOA, ALYREF, AMBP, AMT, ANK3, ANXA11, ANXA3, ANXA4, ANXA5, ANXA7, AP1B1, AP1M1, AP2A1, AP2A2, AP2B1, APEX1, APRT, ARCN1, ARHGAP1, ARL1, ARRB1, ASS1, ATP6V0A4, ATP6V1C1, ATP6V1H, BBOX1, BCKDK, BDH2, BKGD, BLVRB, CA12, CA2, CALB1, CAND1, CAPG, CAPN2, CAPNS1, CAPRIN1, CAPZA2, CAST, CAVIN2, CBR1, CBX3, CBX5, CCT2, CCT3, CCT4, CCT5, CCT6A, CCT7, CCT8, CD81, CDH13, CGNL1, CHD4, CIRBP, CKB, CKMT1A, CLIC1, CLIC4, CLTC, CMBL, CNDP2, CNN1, CNN2, CNN3, CNP, COASY, COBLL1, COL6A2, COPA, COPG1, CORO1B, CORO1C, COTL1, CPNE3, CRIP1, CRIP2, CROT, CRYL1, CSE1L, CSNK2A2, CSRP1, CTNNA1, CTNND1, CTSH, CTTN, DARS1, DBI, DBN1, DBNL, DCTN2, DDAH1, DDB1, DDX1, DDX39B, DDX46, DDX5, DLG1, DMD, DNM2, DNPEP, DPY30, DPYS, DPYSL2, DSP, DSTN, DYNC1H1, DYNC1I2, DYNC1LI2, EEF1E1, EEF1G, EEF2, EFHD1, EFTUD2, EHD1, EHD2, EHD4, EIF3A, EIF3E, EIF4A1, ELAVL1, ENO1, EPB41L1, EPHX2, EPRS1, ESD, EZR, FABP3, FARP1, FBP1, FERMT2, FHL1, FIS1, FKBP1A, FKBP9, FLII, FLNB, FSCN1, FTCD, G6PD, GAPDH, GCN1, GDI1, GDI2, GLB1, GLG1, GLOD4, GNB4, GNPDA1, GNS, GPI, GPX3, GPX4, GSTM3, GSTO1, GSTP1, GSTZ1, HARS2, HDGF, HDGFL2, HDLBP, HEBP1, HGS, HINT1, HNRNPA2B1, HNRNPA3, HNRNPAB, HNRNPD, HNRNPDL, HNRNPK, HNRNPUL1, HPD, HPX, HSP90AA1, HSP90AB1, HSPA12A, HSPA2, HSPA4, HTRA2, IDH1, IDH3G, ILF2, ILK, IQGAP1, IQGAP2, ISOC2, ITGA6, ITGAV, ITGB1, JUP, KARS1, KCTD12, KHDRBS1, KHSRP, KIF13B, KIF5B, KNG1, KPNB1, KTN1, LAMB1, LAP3, LASP1, LDHA, LDHB, LDHD, LGALS3, LIMA1, LIMS1, LIN7C, LPP, LRRC47, LSM2, LTA4H, LUC7L3, MAP4, MAT2A, MAT2B, MDH1, ME3, MFN1, MFN2, MIF, MPI, MRPL1, MRPL40, MSN, MTHFD1, MUC1, MYO1B, MYO1C, MYOF, NACA, NAMPT, NAP1L1, NAP1L4, NAPA, NARS1, NDRG1, NES, NHERF2, NIBAN2, NID1, NIT2, NOLC1, NPEPPS, NRBP1, NUCB2, NUP160, NUP93, PA2G4, PABPC1, PACSIN2, PALM2AKAP2, PARK7, PBLD, PCBP2, PCK1, PCMT1, PDCD6IP, PDHX, PDIA5, PDLIM1, PDP1, PDXK, PEBP1, PEPD, PFKL, PFKM, PFKP, PGAM1, PGD, PGK1, PGM2, PHGDH, PICALM, PIP4K2C, PKM, PLEC, PLIN3, PLPBP, PLS3, PNP, PPA1, PPIA, PPL, PPP1CA, PPP1CB, PPP1R12A, PPP2R1A, PRCP, PRDX2, PRDX6, PRKACA, PRKAG1, PRKAR1A, PRKAR2A, PRKDC, PRMT1, PRODH2, PRPF8, PSMA2, PSMA3, PSMA4, PSMA5, PSMA6, PSMA7, PSMB1, PSMB3, PSMC2, PSMC3, PSMC6, PSMD1, PSMD11, PSMD13, PSMD14, PSMD2, PSMD4, PSMD5, PSME1, PSME2, PSMF1, PTBP1, PTBP3, PTGR1, PTMA, PUF60, PURA, PYGB, RACK1, RAI14, RARS1, RASSF1, RBBP7, RCC1, RDH13, RDX, RPL10A, RPL22, RPRD1B, RPS12, RPS15, RPS17, RPS21, RPS28, RPS7, RRBP1, RSU1, RTCB, RTN1, RTRAF, S100A1, S100A10, S100A11, S100A6, SARS2, SART3, SCCPDH, SCFD1, SCFD2, SCIN, SDCBP, SELENBP1, SEPTIN10, SEPTIN11, SEPTIN6, SEPTIN7, SEPTIN9, SERPINB1, SERPINB6, SF1, SF3A2, SF3A3, SF3B1, SF3B4, SFN, SH3BGRL3, SHMT1, SLC12A1, SND1, SNRNP200, SNRNP70, SNRPD1, SNTB1, SNTB2, SNX5, SOD1, SORBS2, SORD, SPR, SPTAN1, SPTBN1, SPTBN2, SPTLC2, SRI, SRSF2, SSB, STOM, STXBP3, SUPT16H, SYNCRIP, TAGLN, TAGLN2, TALDO1, TAX1BP3, TCP1, TF, TGFB1I1, TGM2, TJP1, TKFC, TKT, TLN1, TNS1, TNS3, TOM1, TPI1, TPM3, TRIM25, TSN, TUBB2B, TUBB8, TXNDC12, UACA, UBA1, UFL1, UGDH, UGP2, USP14, USP5, UTRN, VASP, VAT1, VCL, VIL1, VPS29, VPS35, WARS1, WARS2, WFDC2, XPNPEP1, XPO1, YWHAB, YWHAE, YWHAG, YWHAH, YWHAQ, YWHAZ

Column: 159605_1_supp_570787_qdzgg7.xlsx-NAT_CD45_OE-Gene_names
Caption: Supplemental Figure 3
Genes (137): AGK, ALDH18A1, ALDH1A2, ALDH3A2, APCS, APMAP, APOE, ARL6IP1, ART4, ASPN, ATP5IF1, ATP5ME, ATP5MF, ATP5MG, ATP5PB, ATP5PD, BCAM, BGN, CA1, CAMK2G, CANX, CD63, CD74, CES1, CHP1, CISD1, CKAP4, CLU, COLGALT1, COX4I1, COX6C, COX7A2, COX7A2L, COX8A, CTSG, CYC1, DCAF8, DCTN3, DDOST, DEFA3, DES, DPP4, ELANE, FAM162A, FDXR, FGA, FGB, FGG, FN1, GRN, H1-0, H1-10, H1-2, H1-3, H1-5, H2AC21, H3-3A, H4C1, HLA-C, HLA-DPA1, HLA-DRB1, HP1BP3, HSD17B12, ITGB2, LAMP2, LMNB1, LTF, LYZ, M6PR, MACROH2A1, MACROH2A2, MFGE8, MLEC, MPO, MRPS31, MRPS35, MRPS6, MTA2, MTCH1, MYL9, NDUFA11, NDUFA13, NDUFB1, NDUFB4, NDUFB8, NDUFS5, NNT, OCIAD2, PCDH17, PGRMC1, PGRMC2, PHKA1, PLG, PON2, POR, PRDX4, PRELP, RAB10, RAC2, RCN2, RPL18, RPN1, RPN2, RSF1, S100A12, S100A8, S100A9, SAMHD1, SERPINA5, SLC25A10, SLC25A11, SLC25A12, SLC25A13, SLC25A24, SLC25A4, SLC25A6, SQOR, SYNJ2BP, THNSL1, TIMM10, TIMP3, TMED2, TMED5, TMED7, TMED9, TMPO, TMT1A, TOMM40, TOMM70, TOR1AIP1, TXNDC5, UQCRB, UQCRC1, VDAC1, VDAC2, VDAC3, VTN

Column: 159605_1_supp_570787_qdzgg7.xlsx-RCC_CD45-_OE-Gene_names
Caption: Supplemental Figure 3
Genes (102): ADD1, ADD3, ADK, ADSS1, ALDH1A1, ALDOA, ANK3, ARHGAP30, ARHGEF7, ATP6V1C1, C4B, CA1, CA2, CAND1, CAPN1, CD2AP, CLIC4, CNDP2, COPS5, COPS7A, CRK, CSNK2A2, CSRP1, DPP3, DPYSL3, DSTN, EHD4, ELOB, ENPP3, EPB41, EPB41L1, EPB41L3, ESD, FKBP5, FLNB, FSCN1, GDI1, GYS1, HAGH, HBA1, HBB, HBD, HINT1, HPCAL1, HSPB1, IDH3B, ILK, ITGB5, LACTB2, LDHA, LIMA1, LIMS1, LRP2, MAP4, MDH1, MYH10, MYH11, MYL9, NID1, NPEPPS, OLA1, OTUB1, PAFAH1B1, PAFAH1B2, PAICS, PCYOX1, PDCD6, PDLIM1, PFKP, PGAM1, PGK1, PGM2, PLIN2, PPP1R12A, PPP2R2A, PRDX2, PSMA2, PSMC2, PURA, PXN, PYGL, RANBP1, RSU1, SAE1, SEC31A, SEPTIN7, SLC2A1, SPTAN1, SPTBN1, STIP1, TAGLN, TAGLN2, TF, TGM2, TPI1, TSN, TXNL1, UBR4, USP14, VCL, VWF, XPNPEP1

Column: 159605_1_supp_570787_qdzgg7.xlsx-RCC_CD45_OE-Gene_names
Caption: Supplemental Figure 3
Genes (201): AAAS, ABRACL, ACAA1, ACSL4, AIF1, ALOX5AP, ANXA3, AP1B1, APAF1, APBB1IP, APOBR, APOE, ARHGDIB, ARHGEF1, ARHGEF2, ARL8A, ARL8B, ARPC5, ARRB1, ARRB2, ATP2A2, ATP5PD, BPI, BST1, C1R, C5, C9, CAMP, CANX, CAPG, CASP1, CDA, CLU, COASY, CORO1A, CORO7, COTL1, COX6B1, CS, CSK, CSTB, CTSB, CTSG, CUX1, CYBA, CYBB, CYC1, CYFIP2, CYRIB, DDOST, DEFA3, DHRS7, DNAJC13, DOCK2, ECH1, EFHD2, ELANE, ELMO1, ERP29, ETFA, ETHE1, F13A1, F2, FADD, FERMT3, FKBP15, FN1, FTH1, GATD3, GC, GCA, GCLC, GGH, GLIPR2, GLUD1, GNAI2, GNB4, GRN, H1-0, H1-10, H1-3, H1-5, H2AC21, H3-3A, H4C1, HABP2, HADH, HDAC2, HK1, HK3, HLA-DRA, HNRNPM, HSD17B10, HSD17B4, HYOU1, IDH2, IFI30, IGL, IL16, IMPDH2, IQGAP2, ITGAM, ITGB2, ITIH1, ITIH2, KCNAB2, KCTD12, LAMP1, LAMP2, LCN2, LCP1, LGALS9, LMAN2, LMNB1, LMNB2, LTF, LYZ, MARCKS, ME2, MMP8, MMP9, MNDA, MOGS, MPO, MT-CO2, MYO1G, NAGK, NDUFA12, NDUFA9, NDUFV1, NNT, NUP160, OSTF1, PCDH17, PDIA4, PDIA6, PGD, PLEK, PLG, POR, PRKACA, PRKAR1A, PRPF8, PRTN3, PSAP, PTPN6, PTPRC, PYCARD, RAB18, RAC2, RALY, RHOG, RNASE3, RPL10A, RPL12, RPL15, RPL18A, RPL28, RPN1, RPN2, RPS15A, RPS18, RPS2, RPS24, RTN1, S100A12, S100A8, S100A9, S100P, SACM1L, SAMHD1, SCCPDH, SDCBP, SERPINF2, SH3BGRL3, SMARCA5, SMC1A, SPCS3, SRSF3, STAT1, STRN, STXBP2, SUN2, TAP2, TBXAS1, TIMP1, TMED9, TMPO, TMSB4X, TOP2B, TOR1AIP1, TPP1, TRRAP, TSPO, TUFM, UGGT1, UQCRB, UQCRC1, UQCRC2, VDAC1, VPS13C

Column: 159605_1_supp_570787_qdzgg7.xlsx-NAT_CD45-_only-Gene_names
Caption: Supplemental Figure 3
Genes (377): A1CF, AARS1, ACP1, ACP6, ADGRL2, ADK, ADSS2, AFDN, AFG1L, AGL, AHCYL1, AIF1L, AIMP1, AIP, AK1, AKAP12, ALDOC, ANO6, AP1G1, AP1M2, AP1S1, AP3M1, APOOL, ARF5, ARFIP1, ARHGEF2, ARL3, ARMC10, ARPC1A, ASL, ATE1, ATG7, ATIC, ATOX1, ATXN2L, BABAM2, BACC1, BIN1, BLMH, BRD4, BRK1, BZW1, C8B, CA4, CALCOCO2, CAPS, CARHSP1, CASKIN2, CASP6, CBX1, CCDC158, CCDC93, CDC37, CDK5RAP3, CELF1, CFI, CFL2, CLASP1, CLDN7, CLIC2, CLTB, CMTR1, COMMD5, COMMD9, COPS6, COPS7A, COPS8, CREG1, CRKL, CSRP2, CTBP2, CTNNBL1, CTSL, CZIB, DAG1, DCAF7, DCTN1, DCTN4, DDRGK1, DDX6, DERA, DMTN, DNAJB1, DNAJC8, DNM1L, DNPH1, DOCK6, DPYSL3, DUSP3, DYNLL1, DYNLT1, DYNLT3, EIF2A, EIF2S2, EIF3I, EIF3K, EIF3L, EIF3M, EIF4A2, EIF4B, EIF4G2, ELOB, EML1, EML2, ENO2, EPM2AIP1, EPN1, EPS15, EPS15L1, EPS8, ERAP2, ETF1, EXOC3L2, EXOC6B, EXOC7, FARSB, FBLIM1, FDPS, FGF2, FHIT, FN3KRP, FNTA, FTL, GAK, GBE1, GET4, GHITM, GIGYF2, GIT1, GLRX3, GMPR2, GNAI3, GNB3, GOLPH3, GPD1L, GSS, GSTM2, GTF2F2, GTPBP4, GULP1, HAAO, HDAC6, HDHD2, HGD, HIP1, HKDC1, HPCAL1, HPRT1, HSPA12B, HTATIP2, HTATSF1, IAH1, ICAM1, IGF2BP3, IKBIP, INF2, IPO7, ITGA5, ITGB4, ITGB5, KANK3, KHDRBS3, KLC1, KPNA1, KRT13, LAMTOR4, LARS1, LMCD1, LMO7, LRATD2, LRBA, LSM3, LSM4, LSM5, LSM6, LSM8, LXN, LZTFL1, MAP2K1, MAP2K2, MAP7, MAPK15, MAPRE2, MGLL, MMRN1, MOB4, MON2, MPP7, MRPL21, MRPL55, MRPS15, MRPS16, MRPS18C, MRPS25, MSI2, MT-CO1, MTA1, MTAP, MTPN, MTREX, MYEF2, NAGLU, NANS, NAPRT, NCBP1, NFIA, NHLRC2, NISCH, NIT1, NOSTRIN, NPLOC4, NPTN, NUP205, NUP54, OPLAH, OPTN, OSBP, OSTF1, PAFAH1B1, PAFAH1B2, PAICS, PAK2, PAK4, PAPSS1, PARP9, PARVA, PCBD2, PCNA, PDAP1, PDCD6, PDLIM7, PELP1, PFAS, PGLS, PIN1, PIR, PITPNA, PLA2G4F, PLIN2, PLS1, PMM2, PMPCB, PNPLA6, POGLUT3, POLR2I, PPIE, PPM1F, PPP1R7, PPP2CA, PPP5C, PPP6C, PRKCB, PRMT5, PRPF31, PRPSAP2, PSMB2, PSMB4, PSMB7, PSMD3, PSMD6, PSME3, PSPC1, PTK2, PTPN12, PTPN23, PURB, PXN, QPRT, QRICH1, RAB43, RALGAPB, RAPGEF4, RASIP1, RBBP9, RBM22, RBX1, RCC2, RCOR3, RENBP, RFC4, RHOB, RNF20, ROCK2, RPA2, RPL38, RPS20, RPS6KA3, SBDS, SCLY, SCOC, SCRN1, SCRN2, SDSL, SEC23B, SEPTIN3, SEPTIN8, SFXN5, SH3BGRL, SH3BGRL2, SHANK3, SLC12A9, SLC27A3, SLC44A1, SLTM, SMS, SNCG, SNRPC, SNW1, SNX2, SNX27, SPARC, SPTA1, SRP68, STAG2, STAM2, STAT3, STAT5B, STAT6, STK24, STRAP, STRBP, STXBP1, SUGCT, SULT1C2, SYMPK, SYNE1, TAP1, TARS1, TBC1D24, TBCA, TCERG1, TCOF1, TES, TFG, THUMPD1, TIAL1, TIMP1, TK2, TNS2, TOM1L2, TOMM34, TP53I3, TPD52, TPP2, TRIR, TSNAX, TSPAN8, TTC38, TWF1, U2SURP, UBA2, UBA6, UBAP2L, UBE2L6, UBR4, UCHL1, UCHL3, UCHL5, UFD1, UROD, USO1, USP9X, VAC14, VIRMA, VPS25, VPS26A, VPS28, VPS33A, VPS51, WASHC5, WBP11, WBP2, XPO7, XTBD1, YY1, ZC3HAV1, ZNF326

Column: 159605_1_supp_570787_qdzgg7.xlsx-NAT_CD45_only-Gene_names
Caption: Supplemental Figure 3
Genes (53): AIF1, ALOX5, AZU1, BST1, CD48, CDIPT, CLC, COA1, COQ8B, CORO1A, CYBB, DDX39A, FCN1, FERMT3, FOXRED1, FXR1, GAL3ST1, HBE1, HLA-DMA, IDS, IGFBP3, INTS13, ITGA2B, ITGAL, ITGAM, LAS1L, LBP, LRP1, LSP1, MBD1, MRC1, MRPS14, MZB1, NOC3L, OSTC, PCYOX1L, PIGK, PNKD, PRSS57, PTPRC, PYURF, RIN3, RNASE3, RPS4Y1, SEC24A, SEC63, SEL1L, TMEM167A, TMEM256, TRAPPC2L, TRPM6, TSPO, WTAP

Column: 159605_1_supp_570787_qdzgg7.xlsx-RCC_CD45-_only-Gene_names
Caption: Supplemental Figure 3
Genes (26): ABCF1, ARPC1A, BCAM, CDC50A, CELF1, CGNL1, CMBL, DDX6, DYNLT1, HTATSF1, ITGA2B, ITGB6, LIMCH1, NEFL, PEX11B, PFDN5, PFKM, PLS3, PRMT5, SCRN1, SEPTIN10, TLN2, TOM1L2, TRIOBP, TSC22D4, UNC45A

Column: 159605_1_supp_570787_qdzgg7.xlsx-RCC_CD45_only-Gene_names
Caption: Supplemental Figure 3
Genes (45): ADGRE2, C5AR1, CD163, CD300A, CD48, CD53, CEACAM1, CES1, CSTA, ETV6, FCGR2A, GLUL, GPSM3, GZMH, ITGAL, ITGAX, ITPR2, KIF13B, LRCH4, LSP1, MYO5A, NAE1, NARS2, NECAP2, NUDT2, NUP210, OTULINL, PLBD1, PTPMT1, PTX3, RASAL3, RBM26, RNASE2, RNASE4, RPL34, SARDH, SNAP23, SP3, SPG21, STT3A, STT3B, TBCB, TLR2, UTS2, VPS16
